Paper: PMC3404098
Source: Rummagene, which extracts columns of genes from supplementary tables. Genes are given as human symbols even where the study used another organism, and not in the table's order.

Column: pone.0041202.s010.xlsx-Table_S7a-Table_S7a_human-pseudomonas_interactions
Caption: **Table S7a**  A summary of human- PA PPIs. 12 human-PA PPIs are listed in Table S7A, and interacting partners of proteins involved in human-PA PPIs from PA and human are listed in Table S7B and S7C, respectively.(XLSX)  Click here for additional data file
Genes (11): F10, F11, IFNG, RAC1, SFN, YWHAB, YWHAE, YWHAG, YWHAH, YWHAQ, YWHAZ

Column: pone.0041202.s010.xlsx-Table_S7c-Table_S7c_Interacting_partners_of_human_proteins_involved_in_human-pseudomonas_interactions
Genes (13): F3, F5, F7, F8, GAD2, H1-2, MGST3, PLAT, PLG, PRKAB1, PROS1, SERPINB6, TFPI

Column: pone.0041202.s010.xlsx-Table_S7c-Unnamed_2
Genes (5): F2, HGF, KNG1, SERPINA5, SERPINF2

Column: pone.0041202.s010.xlsx-Table_S7c-Unnamed_8
Genes (26): ACTA1, ACTB, ARHGDIA, ARHGEF7, CAV1, CHN1, CYBA, DVL2, EIF2AK2, KTN1, MAP3K11, MAP3K4, METAP2, NCF2, NCK1, NOS2, OPHN1, PLXNB1, PPP2R2B, RASGRF1, STAT1, STAT3, STAU1, TLR2, TRIO, WAS

Column: pone.0041202.s010.xlsx-Table_S7c-Unnamed_12
Genes (5): FLNA, PIK3R1, PRKCD, TIAM1, TUBA4A

Column: pone.0041202.s010.xlsx-Table_S7c-Unnamed_18
Genes (13): BAX, CDK1, CHST1, EIF2S1, EIF4B, ENTREP1, HNRNPD, NR3C1, NTAQ1, PLEKHF2, PLK4, TBL3, TRIM25

Column: pone.0041202.s010.xlsx-Table_S7c-Unnamed_30
Genes (28): ALS2, BCL2L11, CRTC2, CSNK2A1, DAPK1, FER, FRMD6, FRYL, GAPVD1, HSP90AB1, HSPA5, INSR, ITGB1, KLC1, MICALL1, MPRIP, OSBPL3, PIK3R2, PIK3R4, RABGEF1, RADIL, RIOK1, RMDN3, SLC4A7, SLC9A1, SRRM2, STK38L, WDR77

Column: pone.0041202.s010.xlsx-Table_S7c-Unnamed_34
Genes (6): IGF1R, IRS1, IRS2, KRT18, RAF1, TNFAIP3

Column: pone.0041202.s010.xlsx-Table_S7c-Unnamed_40
Genes (9): AFDN, C1QBP, EDC3, KIF23, PRKCG, RACGAP1, RNPS1, SON, SRSF10

Column: pone.0041202.s010.xlsx-Table_S7c-Unnamed_46
Genes (6): ATP5F1A, BRAF, KIAA0930, TUBB, UBC, WEE1

Column: pone.0041202.s010.xlsx-Table_S7c-Unnamed_56
Genes (7): CDC25C, HSPA1B, KIF5B, MAPT, RALGPS2, STK38, TJP2

Column: pone.0041202.s010.xlsx-Table_S7c-Unnamed_58
Genes (14): ATXN1, BEX3, CALM1, CDKN1B, GTF2B, KCNH2, MAP3K10, RGS3, SORBS2, TAF7, TBP, TGFB1, TOP2A, YWHAZ

Column: pone.0041202.s010.xlsx-Table_S7c-Unnamed_68
Genes (122): ABLIM1, ACIN1, AKAP13, AKT1S1, ALB, ARAF, ARHGEF6, ATP5F1B, BAIAP2, BAIAP2L1, CAD, CAMKK1, CBL, CCNY, CCS, CCT2, CDC5L, CEP170, CEP250, CFAP20, CHEK1, CKAP2, CLINT1, CLK2, CLK3, CLTC, CPSF3, CRTC1, CRTC3, CSE1L, CTNND1, CTPS1, CYFIP2, DCP1A, DDX17, DENND4A, DHX15, DISC1, DYNC1H1, EPN2, EWSR1, FGD6, FOXO3, GBF1, GIT1, GIT2, GTPBP4, HDAC4, HECTD1, HNRNPAB, HNRNPH1, HNRNPM, HSPA8, HSPA9, HSPD1, INPP5E, IRS4, JAKMIP1, KIF5C, KLC3, LBR, LIMA1, LMO7, LRCH3, MAGOHB, MAPKAP1, MCM5, MFAP1, N4BP3, NCKAP1, NCKIPSD, NDE1, NEFL, NOLC1, NUFIP2, NUMBL, P4HB, PABPC1, PAK1, PARD3, PGAM5, PHLDB2, PIK3C3, PKP2, PLEKHA5, PNN, PPFIA1, PPFIBP1, PPP1R12A, PPP6R3, PRKCB, PRKCQ, PRKDC, PRMT1, PRMT5, PTPN14, PUF60, RAB11FIP5, RABEP1, RAPGEF6, RGS12, RPS2, RRM1, SFN, SHKBP1, SHPRH, SHROOM2, SLC25A3, SNRNP200, SPTBN1, SVIL, TAB1, TAF15, TBC1D4, TFE3, TP53BP2, TRA2A, TSC1, USP37, USP8, WNK1, YWHAQ

Column: pone.0041202.s010.xlsx-Table_S7c-Unnamed_72
Genes (7): DFFA, EPB41L3, FOXO1, PFKFB2, PRLR, TP53, TRA2B

Column: pone.0041202.s010.xlsx-Table_S7c-Unnamed_78
Genes (7): CAPN3, FSHR, ITGB4, KRT1, NIF3L1, SMAD9, UBQLN4

Column: pone.0041202.s010.xlsx-Table_S7c-Unnamed_80
Genes (30): AANAT, ADRA2A, ADRA2B, ADRA2C, BCAR1, BCR, CDC25A, CDK17, CEP126, CSF2RB, EGFR, ENO1, FOXO4, GP1BB, GP5, HMGN1, IL9R, INPP5A, KLC4, MARK2, NFATC2, PAK4, PDC, RRAD, SIK1, SIK3, TBXA2R, TH, TPH1, TRIM21
